Paper: PMC2741492
Gene lists read by software from the paper's tables and supplementary files (Rummagene). Names were converted to human gene symbols, whatever the organism studied; row order is not kept.

Column: 1471-2164-10-403.nxml--Unnamed_0
Caption: CD16+ and CD16- Mo subsets in peripheral blood of four healthy individuals. We identified **2**  Top genes upregulated in CD16- compared to CD16+ MoGene SymbolS100A12CSPG2CD14CD36CD99DREV1CSF3RFLJ22662MS4A6AITGAMSELLCRTAPS100A9GPX1PLP2S100A8PPBPFPR1EGFL5MNDAKCTD12DKFZp434L142GRNLYZAPLP2ALDH2HIF1ATALDO1IRF2BP2EVI2AAMICADPYD
Genes (30): VCAN, DPYD, SELL, EVI2A, S100A12, CD36, S100A9, CRTAP, GRN, METTL9, ALDH2, APLP2, CSF3R, FPR1, LYZ, MNDA, CD99, JAML, CD14, KCTD12, IRF2BP2, MEGF9, ITGAM, PLP2, HIF1A, S100A8, MS4A6A, TALDO1, PPBP, GPX1
